Gene lists read by software from the paper's tables and supplementary files (Rummagene). Names were converted to human gene symbols, whatever the organism studied; row order is not kept.

Genes (2076): AASDHPPT, ABCA6, ABCB9, ABHD13, ABHD14B, ABHD15, ABHD17B, ABHD3, ABI2, ABI3, ABTB2, ACAD11, ACAD9, ACADSB, ACADVL, ACAP2, ACAT2, ACD, ACKR3, ACOT2, ACOT7, ACSL3, ACTR1B, ACTR3B, ACYP1, ADARB2, ADAT2, ADGRE5, ADGRG5, ADK, ADM5, ADPRM, ADPRS, ADRM1, AEBP1, AFF1, AGMAT, AGPAT3, AGPAT4, AGPS, AGRN, AHCYL1, AIFM1, AIM2, AIMP2, AKAP1, AKAP13, AKAP7, AKAP8, AKIP1, AKIRIN2, AKR1A1, AKR7A2, ALAS1, ALDH2, ALDOA, ALG14, ALKBH7, ALMS1, ALS2, ALYREF, ANAPC16, ANAPC4, ANG, ANGEL1, ANGPTL6, ANKRD10, ANKRD17, ANKRD28, ANKRD29, ANKZF1, ANO6, ANXA2R, ANXA4, ANXA7, AP1B1, AP1M1, AP1S1, AP2B1, AP4B1, APEX2, APOL2, APP, APPBP2, APTX, AQP9, ARAP1, ARHGAP17, ARHGAP30, ARHGAP31, ARHGAP33, ARHGAP35, ARHGAP9, ARHGDIB, ARHGEF1, ARHGEF17, ARHGEF6, ARHGEF7, ARIH1, ARL2, ARL5B, ARMCX3, ARRB1, ARRB2, ARRDC1, ARRDC2, ARSG, ARV1, ASAH1, ASAH2B, ASF1A, ASPHD2, ASPM, ATAD2, ATF3, ATG14, ATG16L2, ATG4A, ATG9A, ATMIN, ATOSA, ATOX1, ATP10D, ATP11C, ATP1A1, ATP1B1, ATP2C1, ATP5F1E, ATP5IF1, ATP5ME, ATP5MG, ATP5MJ, ATP5PF, ATP6V0A1, ATP6V1C1, ATPAF1, ATPSCKMT, ATR, AUP1, AURKA, AZIN1, B3GALT6, B4GAT1, BANP, BCAR1, BCAT1, BCCIP, BCL2L15, BCL7C, BCO1, BCOR, BEND4, BEST1, BET1, BHLHE22, BID, BLCAP, BLK, BLOC1S2, BLOC1S6, BLTP1, BLVRB, BMAL2, BMPR2, BMS1, BORCS6, BPGM, BPNT1, BPNT2, BPTF, BRD3OS, BRI3BP, BRIX1, BTBD2, BTBD3, BTG3, BTLA, BTN2A1, BTN3A1, BTN3A3, BUB3, BYSL, BZW1, C11orf68, C12orf57, C12orf60, C18orf54, C19orf44, C19orf53, C1GALT1C1, C1QBP, C1QTNF6, C1orf174, C1orf35, C21orf58, C2orf69, C2orf92, C3orf18, CA2, CAB39, CABLES2, CACNB3, CAD, CALCOCO1, CALCOCO2, CAMK2D, CAMK2G, CAMKK2, CAND1, CAPN2, CAPS, CARD14, CARMIL1, CASP7, CAST, CAT, CBFA2T2, CBL, CBX5, CBX7, CCDC107, CCDC110, CCDC14, CCDC142, CCDC167, CCDC18, CCDC198, CCDC24, CCDC28B, CCDC85B, CCDC88B, CCDC88C, CCNA2, CCNB1IP1, CCND1, CCND3, CCNE1, CCNI2, CCNL1, CCNT1, CCNYL1, CCR7, CCRL2, CCT4, CCT5, CD164, CD22, CD244, CD274, CD300A, CD320, CD37, CD38, CD40, CD46, CD52, CD74, CD79B, CD82, CD83, CD96, CDC16, CDC25B, CDC25C, CDC42BPA, CDC42EP2, CDC42EP4, CDC42SE2, CDC45, CDC50A, CDC6, CDCA3, CDCA5, CDK10, CDK13, CDK17, CDK19, CDK2, CDK5R1, CDK5RAP3, CDKN1A, CDKN2C, CDKN2D, CDKN3, CDT1, CEMIP2, CENPP, CENPQ, CENPV, CENPW, CENPX, CEP135, CEP19, CEP55, CERS5, CERT1, CFAP68, CFAP73, CHAC2, CHD1, CHD6, CHIC1, CHL1, CHLSN, CHMP2A, CHMP4B, CHMP5, CHSY1, CHTOP, CIAO2A, CIITA, CILK1, CISH, CKAP2, CKLF, CLCN6, CLCN7, CLDN15, CLDN20, CLEC2D, CLIP2, CLK4, CLPTM1, CLSTN1, CLTA, CLTB, CLUL1, CLYBL, CMPK2, CMSS1, CNIH1, CNKSR3, CNN3, CNNM4, CNST, COA3, COA7, COG2, COG7, COLQ, COMMD1, COMMD10, COMMD4, COMMD8, COPG1, COPRS, COQ3, COQ8B, CORO1B, CORO6, COX14, COX20, COX6B1, CPAP, CPEB3, CPM, CPNE8, CPSF1, CPXM1, CRB3, CREB3, CREBRF, CRIM1, CRYBG3, CRYZL1, CSE1L, CSNK1D, CSNK1E, CSNK2A3, CSRNP1, CSTF1, CSTF2, CSTPP1, CTC1, CTIF, CTNNAL1, CTR9, CTTN, CTU2, CUEDC2, CUL4A, CWC22, CXorf38, CYB5R3, CYBC1, CYP2R1, CYP2U1, CYRIB, CYS1, CYTH2, CZIB, DAZAP2, DBF4, DBF4B, DBNDD1, DBNL, DCLRE1B, DCPH1, DCTN1, DDB1, DDB2, DDHD2, DDI2, DDX17, DDX28, DDX42, DDX60, DDX60L, DELE1, DENND1B, DEPDC1B, DESI2, DFFA, DGAT1, DGKA, DGKE, DHRS12, DHRS7B, DHX29, DHX34, DHX37, DHX57, DHX58, DIAPH3, DIP2A, DLAT, DLGAP4, DLGAP5, DMAC1, DMPK, DNAAF1, DNAH1, DNAJB5, DNAJC15, DNAJC17, DNAJC18, DNAJC2, DNHD1, DOCK11, DOLPP1, DPAGT1, DPH2, DPM1, DPM3, DR1, DRC4, DTNBP1, DTX3, DUSP10, DUSP22, DUT, DVL1, DYNC1LI2, DYNC2I1, DYRK1A, DYRK1B, DZANK1, E2F2, E4F1, EAF2, EBF1, EBI3, EBP, ECHDC1, ECI2, EDEM1, EDRF1, EED, EGLN3, EIF1AX, EIF2AK1, EIF2AK2, EIF2B3, EIF2S2, EIF3J, EIF3M, EIF4G1, EIF4G2, EIF5, EIF5B, EIF6, ELAC1, ELF1, ELF4, ELOA, ELP6, EMC2, EMC8, EME2, EMG1, EMID1, EMILIN2, EML2, ENDOD1, ENDOG, ENO3, ENTPD6, EOGT, EP300, EPB41, EPB41L5, EPDR1, EPG5, EPN1, EPS8, EPSTI1, ERAL1, ERCC5, ERCC6L, ERI3, ERICH1, ERICH5, ERLEC1, ERO1B, ERP44, ESAM, ESCO1, ESCO2, ETFB, ETNK1, ETV3, ETV4, EVA1B, EVI2A, EXO5, EXOC8, EXOSC2, EXOSC3, EXOSC4, EZH1, EZH2, F12, F13A1, F2RL3, FAABTP, FAAP20, FAF2, FAIM, FAM107B, FAM114A2, FAM117A, FAM167A, FAM168A, FAM174B, FAM193B, FAM199X, FAM217B, FAM221A, FAM234A, FANCB, FANCE, FANCG, FAR2, FARS2, FASTKD2, FBL, FBLN5, FBN1, FBXO10, FBXO11, FBXO28, FBXO30, FBXO32, FBXO5, FBXO8, FBXW7, FBXW9, FCHO1, FCMR, FCRL5, FCRLB, FEM1C, FGD2, FGD3, FGF11, FGFR4, FGL2, FHIP2A, FHIP2B, FIG4, FIP1L1, FKBP3, FKBP4, FLI1, FLNA, FLNB, FMNL2, FNDC3B, FOXK1, FOXK2, FOXRED2, FSAF1, FSCN1, FTSJ1, FUNDC1, FUOM, FUT4, FXN, FXYD2, FYTTD1, FZD1, FZD5, GADD45B, GAK, GALK1, GALK2, GALNT10, GALT, GAPT, GAR1, GAS2, GATA3, GATAD2A, GATB, GATM, GBP1, GBP3, GCC1, GCHFR, GCNT1, GDI1, GEMIN6, GFPT1, GGA1, GGA3, GGCX, GGH, GHITM, GIMAP1, GLDC, GLRX2, GLRX3, GLT8D1, GMFG, GMNN, GMPR, GMPR2, GNA15, GNAI3, GNAL, GNPNAT1, GOLGA1, GOLT1B, GOPC, GOSR2, GP1BA, GPATCH8, GPBP1, GPI, GPN2, GPR108, GPR155, GPR180, GPR68, GPS1, GRAMD1A, GRIPAP1, GRK5, GRN, GRWD1, GSAP, GSE1, GSN, GSPT2, GSS, GSTP1, GSTZ1, GTF2F2, GTF3A, GTF3C4, GTPBP4, GUCY1B1, GYPC, H1-2, H2AC6, H2AZ2, HAAO, HACD1, HACD3, HAGHL, HAUS8, HBEGF, HDAC1, HDDC2, HDDC3, HEATR3, HEBP1, HELZ2, HENMT1, HERC6, HERPUD1, HERPUD2, HES1, HES6, HEXB, HEXIM2, HEY1, HGD, HGS, HIC1, HIGD2A, HINFP, HIPK2, HIVEP1, HJURP, HMBOX1, HMCES, HMGB1, HMGB2, HMGXB4, HMMR, HNRNPA2B1, HNRNPAB, HNRNPC, HNRNPF, HNRNPH1, HNRNPH2, HNRNPH3, HNRNPM, HNRNPU, HNRNPUL2, HOOK1, HOXB2, HPCAL1, HPS1, HPS4, HS1BP3, HSD11B1L, HSD17B10, HSD17B14, HSD17B4, HSH2D, HSPA13, HSPA4, HSPA8, HSPD1, HSPH1, HTATSF1, HUWE1, HYLS1, IARS1, IDH2, IDH3B, IDS, IER5, IFFO1, IFFO2, IFI44, IFI44L, IFI6, IFIH1, IFIT2, IFIT3, IFIT5, IFITM2, IFT20, IGHMBP2, IGIP, IKZF1, IKZF2, IKZF3, IL10RA, IL10RB, IL15, IL15RA, IL18BP, IL1RAP, IL2RB, ILF3, ILRUN, IMP4, ING3, ING4, INKA2, INO80, INO80D, INPP5A, INPP5B, INPP5E, INTS13, INTS14, INTS6, IP6K1, IP6K2, IQCC, IQCK, IQSEC1, IQUB, IRAK2, IRAK3, IRF2, IRF2BPL, IRS1, ISOC1, ISOC2, ISYNA1, ITGAE, ITGAL, ITM2A, ITPR2, ITPRID2, ITPRIP, IZUMO4, JDP2, JMJD7-PLA2G4B, JMY, KAT2A, KAT6A, KAT6B, KAT8, KBTBD8, KCNIP4, KCNK6, KCNN4, KCTD5, KDM4B, KDM6B, KDSR, KIAA0513, KIAA1217, KIF11, KIF18A, KIF18B, KIF21B, KIF2C, KIF3B, KIF5B, KLF10, KLF6, KLHDC3, KLHL17, KMT2C, KRCC1, KYAT1, KYAT3, KYNU, LAMP2, LAMTOR1, LAMTOR2, LAMTOR3, LAMTOR4, LANCL2, LAPTM5, LARP7, LAT2, LAX1, LCLAT1, LEO1, LETMD1, LFNG, LGALSL, LIG3, LIN7A, LITAF, LMTK3, LNPEP, LNX2, LONP1, LPAR2, LPAR3, LRCH1, LRFN1, LRP2BP, LRRC20, LRRC40, LRRC51, LRRC75B, LRRC8A, LRSAM1, LSM10, LSM3, LSM4, LSM5, LSM6, LSM8, LTN1, LUC7L, LUC7L3, LY86, LY9, LYAR, LYPD5, LYRM4, LYRM7, LYSMD2, MACIR, MACO1, MAD1L1, MADD, MAGED1, MALT1, MAML2, MAN1A1, MANEA, MAP1S, MAP2K2, MAP3K1, MAP3K13, MAP3K2, MAP3K20, MAP3K3, MAPK8IP3, MAPKAP1, MARCHF3, MARCHF9, MARCKSL1, MARK3, MAST3, MAVS, MAX, MBD5, MBLAC1, MBNL2, MBNL3, MBTPS2, MCL1, MCM10, MCM3, MCM4, MCM7, MCMBP, MCOLN1, MCOLN2, MCTP1, MCTP2, MCU, MDFIC, MDGA1, MEA1, MECP2, MECR, MED10, MED21, MED7, MED8, MEF2A, MEGF8, MEGF9, MEI1, MELTF, METTL13, METTL18, METTL4, METTL8, MFAP1, MFHAS1, MFN2, MFSD8, MGAT2, MGAT3, MIA3, MICAL1, MID1IP1, MIDEAS, MIF4GD, MINAR1, MINPP1, MIPEP, MIS18A, MKNK2, MLF2, MLST8, MLX, MMAB, MMD, MMGT1, MMP15, MNAT1, MND1, MNX1, MOB2, MOB3A, MORF4L1, MPHOSPH10, MPLKIP, MRFAP1L1, MRFAP1L2, MRM2, MRM3, MRPL11, MRPL13, MRPL14, MRPL15, MRPL16, MRPL17, MRPL18, MRPL19, MRPL20, MRPL21, MRPL22, MRPL24, MRPL27, MRPL3, MRPL34, MRPL35, MRPL40, MRPL46, MRPL47, MRPL58, MRPS12, MRPS15, MRPS2, MRPS27, MRPS31, MRPS34, MRPS6, MRPS9, MSH2, MSI2, MSL3, MSMO1, MSRB1, MSS51, MSX1, MTA2, MTCH2, MTERF3, MTF1, MTIF2, MTLN, MTMR11, MTTP, MUL1, MVP, MYH9, MYO18A, MYO6, MYO9A, N4BP1, N4BP2L1, NAA10, NAA30, NAA35, NAALADL1, NACC2, NAF1, NAIF1, NANP, NARS1, NAT14, NAT9, NAXE, NBAS, NCAPD2, NCAPG, NCK2, NCKAP5L, NCLN, NCOA2, NCOA5, NDC80, NDUFA12, NDUFA13, NDUFA8, NDUFAF2, NDUFAF6, NDUFAF8, NDUFB1, NDUFB3, NDUFB4, NDUFS1, NDUFS5, NEIL1, NEK11, NEK2, NEK6, NELFA, NENF, NET1, NETO1, NEURL3, NEUROG2, NFE2L2, NFIL3, NFX1, NFYB, NGLY1, NID1, NINJ1, NIPA2, NKAP, NKTR, NLRC3, NME1, NME3, NME9, NNT, NOD2, NOL3, NOL7, NOP10, NOP53, NOP9, NOPCHAP1, NOTCH1, NPHP4, NPM3, NPRL3, NR1H2, NRAS, NSMCE1, NT5E, NTAQ1, NTHL1, NTRK2, NUCLEOLIN, NUDCD2, NUDT1, NUDT13, NUDT15, NUDT2, NUDT22, NUDT7, NUDT9, NUF2, NUFIP2, NUMB, NUP155, NUP58, NUP98, NUS1, NXF1, OAS1, OAS2, OAS3, OBI1, OCRL, OGDHL, OGT, OPA3, OPN3, ORC5, ORMDL2, OSBPL3, OSBPL7, OSTF1, OTUB1, OTUD1, OTUD3, OTUD6B, OVGP1, OXER1, OXSM, OXTR, P2RX4, P3H1, PABPC1L, PABPC3, PAF1, PAFAH1B3, PAICS, PAIP2, PAK1IP1, PAK2, PANK1, PAQR6, PARD3, PARD6G, PARL, PARP14, PARP2, PARP3, PARPBP, PARS2, PARVB, PATL2, PBRM1, PCED1A, PCIF1, PCLAF, PCMT1, PCMTD1, PCYOX1L, PDCD10, PDCD2L, PDE4B, PDE8A, PDGFB, PDIA4, PDLIM1, PDLIM5, PDP1, PDSS1, PEPD, PER1, PEX13, PEX14, PFAS, PFKL, PGAM5, PGLS, PGPEP1, PGRMC1, PHACTR4, PHB1, PHB2, PHF14, PHF23, PHF6, PHIP, PHLPP1, PI4K2A, PIDD1, PIF1, PIGC, PIGF, PIGK, PIGN, PIGQ, PIGV, PIH1D1, PIK3R1, PIK3R5, PIM1, PIM2, PIN4, PITPNC1, PKIG, PLA1A, PLA2G6, PLAAT4, PLAGL1, PLCD3, PLCG2, PLD1, PLEC, PLEK, PLEKHB2, PLEKHG2, PLEKHG7, PLEKHH3, PLEKHM2, PLIN2, PLK1, PLSCR1, PLXNB2, PMAIP1, PNPLA7, PNRC2, POFUT2, POLA2, POLB, POLD1, POLD2, POLD4, POLE2, POLH, POLR1F, POLR2D, POLR2G, POLR2I, POLR3E, POLR3GL, POLR3K, POMT1, POP4, POP5, POP7, POU2F2, PPARD, PPFIA4, PPFIBP2, PPIA, PPIH, PPIL1, PPM1A, PPM1B, PPM1F, PPM1G, PPP1CA, PPP1R15B, PPP1R26, PPP1R3E, PPP2CA, PPP2CB, PPP3CA, PPP4R1, PPP6C, PPT1, PRDM1, PRDX5, PRDX6, PRG4, PRICKLE3, PRKCSH, PRMT2, PRMT3, PRMT6, PRNP, PROCA1, PRP4K, PRPF18, PRPF19, PRPF38A, PRPF38B, PRPF40B, PRPS2, PRPSAP1, PRR11, PRR7, PRRG4, PRXL2C, PSD4, PSMA2, PSMB2, PSMB4, PSMB6, PSMC4, PSMC5, PSME4, PSMG3, PSMG4, PSPC1, PSRC1, PTAFR, PTCD2, PTGES2, PTK2B, PTOV1, PTPN2, PTPN6, PTRH2, PTRHD1, PURA, PURB, PUS1, PUS3, PUSL1, PWWP2A, PWWP2B, PWWP3A, PYM1, PYROXD1, QKI, QPRT, QSOX2, RAB11FIP2, RAB11FIP4, RAB12, RAB20, RAB21, RAB24, RAB27A, RAB30, RAB33A, RAB9A, RAB9B, RAD23A, RAD51, RAI1, RALGAPA2, RALGPS1, RALGPS2, RAN, RANBP2, RANBP6, RAP2A, RAP2C, RAPGEF2, RAPGEF5, RARA, RARS1, RB1, RBBP5, RBBP6, RBBP8, RBCK1, RBL2, RBM14, RBM18, RBM28, RBM38, RBM4, RCBTB1, RCCD1, RDH10, RDH14, RELCH, RENBP, RERE, RETREG3, REXO1, REXO2, RFC3, RFC4, RFESD, RFK, RFNG, RFX2, RFXANK, RGCC, RGS10, RGS19, RHBDF2, RHOB, RHOBTB2, RHOBTB3, RHOC, RHOQ, RHOV, RHPN1, RHPN2, RIC1, RIC8B, RIMS3, RIOK1, RIOK3, RIOX2, RIPOR1, RIPPLY3, RLN1, RMC1, RMI1, RNASEH2B, RNASEL, RNASET2, RNF122, RNF135, RNF169, RNF187, RNF207, RNF213, RNF220, RNF38, RNF44, RNF6, RNLS, RNPC3, RO60, ROGDI, RP9, RPA1, RPAIN, RPAP2, RPL21, RPL22, RPL27A, RPL28, RPL29, RPL34, RPL36, RPL37, RPL37A, RPL41, RPL5, RPL6, RPL7A, RPP25L, RPP38, RPS11, RPS13, RPS24, RPS6KA2, RPS6KA3, RPS6KB2, RPS6KC1, RPS8, RPSA, RRAGA, RRAS, RRP36, RSAD2, RSPH9, RTKN, RTL10, RTL8A, RTN2, RTN3, RTN4, RUBCN, RUBCNL, RUNX1, RUNX3, RYBP, RYK, S100A4, S100A6, S100PBP, SAA1, SAC3D1, SACK1D, SAMD10, SAMD11, SAMD4B, SAMD9, SAMD9L, SAP30L, SASH1, SASS6, SCAMP4, SCARB1, SCFD2, SCIMP, SCML1, SDHAF1, SDHAF2, SDHAF3, SEC14L1, SEC24A, SEC31B, SEC63, SEH1L, SELENOF, SELENOO, SEM1, SEMA4C, SEMA7A, SENP7, SENP8, SEPSECS, SEPTIN8, SERF2, SERINC1, SERINC2, SERPINI1, SETBP1, SETDB1, SETDB2, SF3B1, SFI1, SGMS1, SGMS2, SGPP2, SH2B1, SH2D5, SH3BP1, SH3GL1, SH3PXD2A, SH3RF3, SH3YL1, SHANK2, SHFL, SHMT1, SIDT1, SIDT2, SIN3B, SIRAL1, SIVA1, SKIC8, SLAIN1, SLAMF1, SLAMF7, SLC10A7, SLC12A2, SLC12A6, SLC16A13, SLC16A3, SLC16A5, SLC17A9, SLC25A1, SLC25A10, SLC25A11, SLC25A16, SLC25A17, SLC25A22, SLC25A28, SLC25A39, SLC25A4, SLC26A2, SLC26A6, SLC27A1, SLC27A5, SLC29A2, SLC2A6, SLC35E4, SLC37A1, SLC38A2, SLC39A3, SLC41A3, SLC44A2, SLC45A3, SLC46A3, SLC49A3, SLC49A4, SLC50A1, SLC5A10, SLC5A3, SLC61A1, SLC68A1, SLC7A6, SLC9A6, SLCO5A1, SLK, SLTM, SLX4, SMAD7, SMAD9, SMAP1, SMARCA4, SMC2, SMCO4, SMIM12, SMIM13, SMIM19, SNAI3, SNAP29, SNAPC4, SNAPC5, SNAPIN, SNF8, SNIP1, SNN, SNRNP25, SNRNP35, SNRNP70, SNRPA, SNRPB, SNRPD1, SNRPD2, SNU13, SNX10, SNX11, SNX17, SNX2, SNX24, SNX4, SOCS4, SOCS5, SON, SORBS3, SORL1, SOX9, SP140, SPAG1, SPATA13, SPATA2, SPATA6L, SPATS2L, SPCS3, SPDL1, SPDYA, SPG21, SPG7, SPIN3, SPINT1, SPRY1, SPRY2, SPRY4, SPTSSA, SREBF2, SREK1, SRFBP1, SRR, SRSF3, SRSF5, SRSF7, SS18, SSH1, SSR1, SSR2, SSRP1, ST3GAL1, ST3GAL2, ST6GAL1, ST6GALNAC6, ST7, ST8SIA4, ST8SIA5, STAMBPL1, STAP1, STARD13, STAT1, STAT2, STEAP3, STIM1, STK10, STK16, STK36, STMN1, STOML2, STRN, STX16, STX1A, STX2, STX3, STXBP2, STXBP5, SUCLA2, SUCLG1, SUGP2, SUN1, SUPT4H1, SURF2, SURF6, SWI5, SWT1, SYBU, SYNM, SYPL1, TADA3, TAF1A, TAF5, TAFAZZIN, TAOK3, TAPT1, TATDN3, TAX1BP3, TBC1D10C, TBC1D17, TBC1D22B, TBC1D9, TBX19, TCIRG1, TCTA, TCTN3, TDP2, TEFM, TESK1, TESK2, TEX30, TEX9, TFAP2E, TFAP4, TFB1M, TFB2M, TFEB, TGFB1I1, TGFBR3, TGFBRAP1, TGS1, THAP1, THEM6, THOC1, THRAP3, THSD1, THUMPD2, THYN1, TIA1, TIAL1, TICAM1, TICRR, TIGAR, TIMELESS, TIMM10, TIMM17A, TIMM21, TIMM8B, TIPIN, TJAP1, TJP2, TKFC, TLCD1, TLR1, TM7SF2, TM9SF2, TM9SF3, TMA16, TMC6, TMCC3, TMED7, TMED8, TMEM117, TMEM123, TMEM126B, TMEM134, TMEM138, TMEM140, TMEM141, TMEM143, TMEM150A, TMEM167A, TMEM177, TMEM181, TMEM184C, TMEM186, TMEM209, TMEM219, TMEM268, TMEM38A, TMEM39A, TMEM43, TMEM64, TMEM68, TMEM80, TMEM81, TMEM86B, TMEM8B, TMEM91, TMOD1, TMUB2, TMX4, TNFAIP3, TNFAIP8, TNFRSF11A, TNFRSF13B, TNFRSF17, TNFRSF9, TNFSF10, TNFSF12, TNFSF13B, TNIK, TNK2, TOP1, TOP6BL, TOR1AIP2, TP53I3, TPD52, TPMT, TPRKB, TPST1, TPT1, TRAF5, TRAK1, TRAM2, TRANK1, TRAPPC2L, TRAPPC6A, TRAPPC8, TRDMT1, TRERF1, TRIAP1, TRIM13, TRIM21, TRIM22, TRIM33, TRIM38, TRIM44, TRIM46, TRIM56, TRIM65, TRIO, TRIP13, TRIP4, TRIP6, TRIR, TRMT1, TRMT5, TRNT1, TRPS1, TRPV2, TRUB1, TSC22D2, TSC22D3, TSEN15, TSNAX, TSPAN12, TSPAN33, TSPAN4, TSPO, TSPYL5, TSSC4, TSTD1, TTC1, TTC17, TTC7A, TTC9, TTK, TTYH3, TUBB4B, TUBG1, TUBGCP6, TUFM, TUG1, TULP4, TUT7, TXN2, TXNDC12, TXNDC17, TXNDC5, TXNDC9, TYK2, TYSND1, UAP1L1, UBA1, UBA52, UBA7, UBALD1, UBAP1, UBE2D2, UBE2D4, UBE2E1, UBE2E2, UBE2J1, UBE2K, UBE2L6, UBE2T, UBE2Z, UBE3D, UBIAD1, UBL5, UBL7, UBN1, UBN2, UBQLN1, UBXN1, UBXN4, UCHL5, UCN, UGDH, UGGT1, UGP2, UHMK1, UHRF2, UNC119B, UNC13D, UNK, UPF1, UPF2, UQCR10, UQCRB, URB2, USF2, USP14, USP16, USP22, USP25, USP38, USP6NL, UTP11, UTP20, UTP3, UTRN, UVSSA, UXT, VAMP1, VAMP5, VBP1, VCPIP1, VIM, VNN2, VPS13C, VPS25, VPS36, VPS41, VPS4B, VPS54, VSTM4, VTA1, VWCE, WASHC2C, WASHC4, WBP1L, WBP4, WDR13, WDR18, WDR24, WDR4, WDR44, WDR45B, WDR59, WDR73, WDR97, WIPF1, WNT10A, WRN, WSB1, XAF1, XPO4, XPR1, XRCC5, XRN1, XYLB, XYLT1, YAE1, YDJC, YIPF5, YJU2B, YLPM1, YME1L1, YPEL3, YRDC, YWHAB, YWHAG, YWHAZ, ZBED4, ZBED5, ZBED8, ZBTB17, ZBTB33, ZBTB34, ZBTB38, ZBTB39, ZBTB41, ZBTB42, ZBTB45, ZBTB5, ZC3H12A, ZC3H12B, ZC3H12D, ZC3H18, ZC3HAV1L, ZC3HC1, ZCCHC17, ZCCHC18, ZCWPW2, ZDHHC13, ZDHHC2, ZDHHC8, ZFAND3, ZFAT, ZFP3, ZHX2, ZMAT3, ZMAT5, ZMIZ2, ZMPSTE24, ZMYND11, ZNF101, ZNF106, ZNF134, ZNF181, ZNF214, ZNF215, ZNF22, ZNF225, ZNF232, ZNF234, ZNF239, ZNF256, ZNF266, ZNF275, ZNF280C, ZNF280D, ZNF283, ZNF292, ZNF30, ZNF316, ZNF32, ZNF333, ZNF350, ZNF354C, ZNF404, ZNF407, ZNF41, ZNF418, ZNF432, ZNF441, ZNF444, ZNF446, ZNF507, ZNF511, ZNF524, ZNF540, ZNF543, ZNF57, ZNF579, ZNF580, ZNF581, ZNF585A, ZNF597, ZNF598, ZNF606, ZNF616, ZNF629, ZNF646, ZNF687, ZNF692, ZNF699, ZNF700, ZNF74, ZNF740, ZNF75A, ZNF75D, ZNF77, ZNF772, ZNF783, ZNF789, ZNF792, ZNF800, ZNF804A, ZNF81, ZNF827, ZNF83, ZNF830, ZNF831, ZNF84, ZNF865, ZNF878, ZRANB3, ZSCAN16, ZSCAN21, ZSWIM8, ZW10, ZWILCH, ZWINT, ZXDA
Column: 41467_2019_13762_MOESM9_ESM.xlsx-Supplementary_Data_6-Unnamed_4; 41467_2019_13762_MOESM7_ESM.xlsx-Supplementary_Data_4-Unnamed_3
Caption: observed variant-set-dependent variance in expression, the predicted expression of each of the 311 genes (3**6**)  Supplementary Data 6

Genes (725): AACS, ABCA5, ABCC4, ABCD1, ABCD2, ABHD13, ABHD15, ABHD17A, ABHD18, ACAD8, ACBD4, ACCS, ACOT1, ACP2, ACTN1, ADA2, ADAM19, ADAM23, ADCK5, ADPRS, AEN, AGAP4, ALDH1B1, ALDH1L1, ALDH5A1, ALG14, AMOTL1, AMPH, AMY1B, AMZ2, ANAPC16, ANGPTL2, ANGPTL6, ANKRA2, ANKRD10, ANKRD36, ANKRD37, ANKRD9, ANKS1B, ANO9, AP3M1, AP5Z1, APBA3, APMAP, APOC2, AQP9, ARHGAP33, ARHGEF10, ARHGEF4, ARL15, ARMC12, ARV1, ASAH2, ASIC3, ATAD3B, ATF7IP, ATG14, ATG4B, ATP4A, ATP5PB, BAG3, BAIAP2, BATF2, BEND4, BEX3, BHLHE22, BICRA, BLOC1S2, BLVRB, BNIP5, BRD10, BRD4, BRI3BP, BTG1, BUD13, C11orf71, C19orf44, C1QTNF6, C2, C20orf204, C3orf52, C5AR1, C7orf57, C8orf33, CACNA1F, CALR, CAMKMT, CAMTA1, CASP10, CAT, CBFA2T3, CBX3, CCDC150, CCDC159, CCDC61, CCDC71, CCDC8, CCN3, CCNA1, CCNB1, CCNB1IP1, CCNB2, CCR6, CCT6B, CD1C, CD22, CD244, CD28, CD58, CD7, CD96, CDC42SE1, CDH23, CDO1, CEMIP2, CEP104, CEP135, CES5A, CFAP157, CFAP68, CHCHD4, CHFR, CHKA, CHMP4C, CHRNB2, CHST2, CIB1, CIRBP, CKMT2, CKS1B, CLEC18C, CLEC4A, CLIC1, CLMN, CNBD2, CNR1, CNR2, COL18A1, COLEC12, COX20, COXFA4L2, CPA5, CPM, CRTC2, CRYL1, CSF1R, CTSW, CTTNBP2NL, CXADR, CXCL12, CXCL9, CXCR4, CYBRD1, CYP20A1, CYP2C8, CYTH3, DAPK1, DBNDD1, DCHS2, DDAH1, DDTL, DDX27, DESI2, DEXI, DGCR2, DHRS13, DHTKD1, DHX15, DMC1, DNAH8, DNAJA2, DNAJC1, DNAJC5B, DNAJC6, DNHD1, DNM2, DNM3, DNMBP, DOLPP1, DPEP2, DPH5, DRAM2, DTX1, DUSP15, DYRK1B, DYRK3, EAF2, EBP, EGFL6, EGR3, EID3, EIF2AK2, ELAPOR1, ELAVL4, ELOA, ELOVL1, ELP6, EME2, EMP1, EMX1, ENGASE, ENPEP, EPAS1, EPSTI1, ESD, ETFA, ETV7, EXOC6B, EZH1, FADS2, FAM135A, FAM174B, FAM193A, FAM219A, FAM222B, FANCA, FARSB, FASTKD4, FCGRT, FCMR, FGD2, FGL2, FJX1, FKBP1B, FLVCR1, FNBP1, FNIP2, FOXP2, FRK, FSD1, FSTL4, FTCD, FUNDC2, FYB1, G3BP2, GABRR2, GALT, GAREM1, GATA6, GBP6, GDPD5, GEM, GEMIN7, GFI1, GHRL, GIGYF1, GLIS2, GLRX2, GM2A, GMNN, GNAQ, GNG4, GNG5, GNRH1, GOLGA2, GOLGA3, GPBP1L1, GPCPD1, GPR15, GPR68, GPRC5C, GPSM3, GRAMD1B, GRM3, GRN, GSTM3, GTF2IRD1, GTF3A, GUK1, H1-2, H2AC25, H2AC6, HACD3, HARS1, HDAC10, HDDC3, HELQ, HEY1, HIP1R, HMBOX1, HMGB3, HNRNPA1L2, HNRNPCL4, HNRNPH3, HNRNPL, HS3ST1, HSD3B7, HSPA6, ICOSLG, IDS, IFIT5, IFNG, IFNGR1, IFNGR2, IGF2BP3, IGFBP2, IL17D, IL24, INAVA, INCA1, INSIG2, INTS3, ITGB3, ITM2C, JADE3, JAG2, JCHAIN, JRKL, KAT5, KAZN, KBTBD12, KCNG2, KCNJ12, KCNJ3, KCP, KHDRBS3, KIAA1614, KIF22, KIF2C, KLF11, KLHDC7B, KLHL28, KLRG1, KMO, KREMEN2, KRT81, KRTAP17-1, LAG3, LAMB1, LAMTOR2, LARP6, LAX1, LCK, LENG8, LETMD1, LFNG, LGR4, LILRA4, LILRB2, LIMS2, LMNTD2, LONP1, LOXL3, LPIN2, LRP2BP, LRRC36, LRRC75B, LRRK2, LSM10, LUC7L, LYRM9, MAGEE1, MAIP1, MAML3, MAN2C1, MANBAL, MANEAL, MAP10, MAP2K6, MAP3K5, MAP3K7CL, MAP3K9, MARCHF8, MARCHF9, MCAT, MED11, MED9, MEIS2, METAP1, METTL27, METTL8, MEX3D, MFHAS1, MGST3, MICAL1, MISO1, MLF1, MMP11, MMP15, MMP19, MMP23B, MN1, MOAP1, MPC2, MRFAP1L1, MRPL11, MRPL24, MRPL28, MRPL37, MRPS14, MRPS17, MSI2, MSRA, MTHFR, MTTP, MTX3, MUC3A, MUTYH, MX2, MXRA8, MYL6, MYO5B, MYOF, MYOZ1, NANOS1, NAPA, NAT14, NCR2, NDC80, NDUFAF8, NDUFS5, NDUFV3, NEDD9, NEIL1, NEK1, NENF, NEURL1, NFAM1, NLRP3, NOD2, NOL3, NPHP3, NPIPA3, NPIPA8, NPIPB11, NPM1, NPTX1, NRM, NRN1, NRN1L, NTNG1, NUDCD2, NUDT4, NUF2, NUGGC, NUP35, NUP37, NUP85, OBSCN, ODAD3, OLFM2, OR2T29, ORMDL3, OTUD4, P2RX5, PABPN1, PAGE2B, PANK2, PAPLN, PARS2, PAX5, PCDH1, PCF11, PCP2, PDCL3, PDE1C, PDE4B, PDK1, PEX2, PEX3, PFAS, PFDN2, PFN1, PGGHG, PGLYRP3, PHF1, PHF11, PIGG, PIH1D1, PIK3CG, PITPNM2, PIWIL4, PKN3, PKP4, PLAAT4, PLAUR, PLCH2, PLEKHA1, PLEKHH3, PMF1, PMPCA, PNPT1, POLB, POLE, POMGNT1, POTEJ, PPDPF, PPIA, PPOX, PPP1R16A, PPP1R18, PRDM1, PRDX1, PRDX6, PRG4, PRKCA, PRPF38A, PRPF6, PRR14L, PRR19, PRUNE2, PRXL2A, PSD2, PSD3, PSIP1, PSMC5, PTBP1, PTBP2, PTK6, PTPRK, PTPRS, PTTG1IP, PXDNL, QRICH2, QTGAL, RAB12, RABEP1, RAC2, RAD54B, RASA3, RASGEF1B, RASSF6, RBAK, RBL2, RCCD1, RDH16, RELCH, RFC5, RFNG, RGS12, RHBDD3, RHOBTB1, RIPPLY3, RNASE6, RNF139, RNF144A, RNF170, RNF207, RNF212, RNF217, RNF43, RNLS, RNPC3, ROGDI, RORA, RPAIN, RPL30, RPL31, RPL39, RPL4, RPS11, RPS2, RPS27L, RREB1, RSAD1, RTN4RL2, S100A6, SAMD10, SAPCD2, SARDH, SARS2, SC5D, SCAMP2, SCPEP1, SDC4, SDHAF4, SDHB, SECISBP2, SELENOK, SELL, SEM1, SEMA4C, SERPINA1, SERPINA9, SFMBT2, SFRP1, SGK2, SGMS2, SGPL1, SH2D3A, SHLD2, SIAH1, SIGLEC14, SIX5, SLC15A4, SLC17A9, SLC19A1, SLC25A10, SLC25A29, SLC27A5, SLC35E2B, SLC44A1, SLC4A4, SLC6A16, SLC8B1, SMAD7, SMARCD3, SORCS3, SOX18, SOX4, SPATA33, SPIN3, SPRY2, SPRY4, SRP9, SRR, SRRM3, SSRP1, STAT2, STK32B, STX12, STXBP6, SUCNR1, SULF2, SUMO2, SUSD2, SYMPK, SYNPO, TANC2, TAOK3, TAS2R4, TBL1XR1, TCEAL7, TGFBR3, TGM5, THBD, THEMIS2, THOP1, THSD1, TIGD1, TINCR, TIPE3, TLDC2, TLN2, TM9SF3, TMED7-TICAM2, TMEM134, TMEM170B, TMEM181, TMEM220, TMEM25, TMEM69, TMEM88, TMEM97, TMIGD2, TNFAIP3, TNFAIP6, TNFRSF11A, TNFSF13, TNIP3, TNNI2, TONSL, TOX, TP53I13, TPRG1, TPT1, TRAPPC12, TRIM11, TRIM13, TRIM3, TRIM74, TRMT61A, TSKS, TSLIG1, TSPAN3, TSPAN32, TSPOAP1, TUSC3, U2AF2, UBAC1, UBAP1L, UBE2W, UBIAD1, UBLCP1, UBXN2B, UGT2B15, UGT8, UPK2, UQCRB, USF2, USP39, UTP14A, UTP3, VHL, VNN1, VPS13A, VPS28, VRK3, VWA1, WBP2, WDR27, WDR36, WDR55, WDR91, WIPI1, XCR1, YARS2, YPEL2, ZBTB47, ZCCHC17, ZCCHC8, ZCWPW1, ZDHHC5, ZFP64, ZG16B, ZGRF1, ZMAT5, ZNF169, ZNF18, ZNF248, ZNF311, ZNF335, ZNF337, ZNF33B, ZNF516, ZNF519, ZNF589, ZNF609, ZNF668, ZNF692, ZNF80, ZNF83, ZNF91, ZNG1F, ZP2
Column: 41467_2019_13762_MOESM9_ESM.xlsx-Supplementary_Data_6-Unnamed_5
Caption: observed variant-set-dependent variance in expression, the predicted expression of each of the 311 genes (3**6**)  Supplementary Data 6

Genes (68): ACCS, ADAM15, AEBP1, ANKLE1, ARHGAP24, ARSA, BLK, C11orf21, C1orf167, C20orf204, CARMIL1, CCDC126, CD151, CEP19, CHI3L2, CHURC1, CSTB, CYP4V2, DNAAF19, DPYSL4, ERAP2, F13A1, FAM167A, FAM53A, FUT4, GALC, GNA12, GSTM1, IL19, INSL3, LDHC, LIAT1, MDGA1, METTL27, MXRA7, NME6, NMNAT3, NR2F6, NUDT2, OGDHL, OXTR, PARD6G, PEX6, PKHD1L1, PRKAR1B, PRPF6, RBMS2, SERPINB10, SH3RF3, SIRAL2, SLFN5, SPRYD4, SYNGR1, SYNGR3, TEF, TIMM10, TLE6, TRIM47, TRIT1, TYW2, UGT2B17, ULK4, VLDLR, VSIR, WDR97, ZC2HC1A, ZNF266, ZNF320
Column: 41467_2019_13762_MOESM14_ESM.xlsx-Supplementary_Data_11-Variance_explained_by_genetic_interactions; 41467_2019_13762_MOESM12_ESM.xlsx-Supplementary_Data_9-Significance_of_gene-gene_interactions_when_accounting_for_cis-regulatory_variants_proximal_to_geneB
Caption: variance explained by the main effects of the interaction gene (Fig. 7; Supplementary Data **11**)  Supplementary Data 11

Paper: PMC6969137 (part 2 of 11)
